Paper: PMC11224815
Gene lists read by software from the paper's tables and supplementary files (Rummagene). Names were converted to human gene symbols, whatever the organism studied; row order is not kept.

Column: medi-103-e38750-s001.docx-0-Disulfidptosis
Genes (8): LRPPRC, NCKAP1, NDUFA11, NDUFS1, NUBPL, OXSM, RPN1, SLC7A11
